Paper: PMC6514014
Source: Rummagene, which extracts columns of genes from supplementary tables. Genes are given as human symbols even where the study used another organism, and not in the table's order.

Column: 41598_2019_Article_43854.nxml--lncRNA_Gene
Caption: method was used. Relevant information on primers used in RT-PCR is shown in Table **3**  Primers used in real-time RT-qPCR analysisXR_001436817.1XR_001433856.1XR_001435107.1XR_001435726.1XR_001041211.2XR_001434203.1XR_001435723.1GAPDHPHLPP2CUL1RBPJPRKACBMAP2K4PPP3CCROCK2
Genes (8): CUL1, GAPDH, MAP2K4, PHLPP2, PPP3CC, PRKACB, RBPJ, ROCK2
